Paper: PMC12385650
Gene lists read by software from the paper's tables and supplementary files (Rummagene). Names were converted to human gene symbols, whatever the organism studied; row order is not kept.

Column: genes-16-00893.nxml-Table_1-Gene
Genes (17): NKX2-1, SOD1, TCF4, DIAPH1, BCAS1, ACTG1, NAA15, WDFY3, RHOBTB2, MED13, TRIO, EIF3F, PCDH15, SCN1A, COL4A1, DNM1L, DLGAP3
